Paper: PMC6445652
Gene lists read by software from the paper's tables and supplementary files (Rummagene). Names were converted to human gene symbols, whatever the organism studied; row order is not kept.

Column: txd-5-e434-s001.docx-6-C1
Caption: SUPPLEMENTARY MATERIAL
Genes (8): C3, C6, C7, C2, C5, C9, C4A, C12orf57
